Source: Rummagene, which extracts columns of genes from supplementary tables. Genes are given as human symbols even where the study used another organism, and not in the table's order.

Genes (8): VGLL1, FOXM1, KDM4B, CXXC5, YEATS2, TBC1D9, CCNH, SUV39H2
Column: 12920_2019_Article_643.nxml--TCGA_Breast_Cancer
Caption: Since ER+ and ER- breast cancers differ in 5 year survival rates [41, 4**2**]  5 year Overall Survival in TCGA breast cancer cohort based upon regulon activity or gene expressionRegulonCCNHTBC1D9CXXC5KDM4BVGLL1FOXM1SUV39H2YEATS2

Paper: PMC6924022
